Paper: PMC6962646 (part 9 of 15)
Source: Rummagene, which extracts columns of genes from supplementary tables. Genes are given as human symbols even where the study used another organism, and not in the table's order.

Column: mmc2.xlsx-StemCell_Genesets_2018-Unnamed_336
Caption: (Figure S6C). Direct, pairwise comparison of gene set enrichment analysis (Schwarzer et al., 2017) (**Table S3**)  Table S3. Gene Sets for Gene Set Enrichment Analysis
Genes (16): ALG10B, DBX1, HLX, IER5L, KCNE5, NUP210, PDE9A, PHACTR4, POU4F3, PTF1A, PTX3, RPL27, RTL4, SLC16A5, SQLE, TRIP13

Column: mmc2.xlsx-StemCell_Genesets_2018-Unnamed_337
Caption: (Figure S6C). Direct, pairwise comparison of gene set enrichment analysis (Schwarzer et al., 2017) (**Table S3**)  Table S3. Gene Sets for Gene Set Enrichment Analysis
Genes (17): ACTN2, ADGRG2, CYFIP2, DBN1, DPY19L2, FLRT2, GRK3, HFE, KCNE3, LYN, MUC5AC, NKX6-1, NRBP2, PEG10, SLCO5A1, SPIN4, TRNT1

Column: mmc2.xlsx-StemCell_Genesets_2018-Unnamed_338
Caption: (Figure S6C). Direct, pairwise comparison of gene set enrichment analysis (Schwarzer et al., 2017) (**Table S3**)  Table S3. Gene Sets for Gene Set Enrichment Analysis
Genes (14): CACNA1D, COL27A1, CYP1A1, GIMAP5, GYPC, IRX3, KCNJ11, NKX6-2, NSUN7, PHACTR1, RASSF5, RRP8, SEMA3D, SQSTM1

Column: mmc2.xlsx-StemCell_Genesets_2018-Unnamed_339
Caption: (Figure S6C). Direct, pairwise comparison of gene set enrichment analysis (Schwarzer et al., 2017) (**Table S3**)  Table S3. Gene Sets for Gene Set Enrichment Analysis
Genes (16): CDC25A, CELF5, CSTB, CUEDC1, DLX2, GATA4, ITGA7, KCNJ8, LMX1B, NOL3, PARP8, PHACTR2, PPP2CB, PRNP, RPL34, UBE2I

Column: mmc2.xlsx-StemCell_Genesets_2018-Unnamed_340
Caption: (Figure S6C). Direct, pairwise comparison of gene set enrichment analysis (Schwarzer et al., 2017) (**Table S3**)  Table S3. Gene Sets for Gene Set Enrichment Analysis
Genes (15): CRABP1, FAM234B, GOLGA8B, ITGB4, KCNA5, KCNK12, N4BP2L1, NHSL2, NOL4, NTRK2, PHEX, QDPR, SHC4, UBQLN4, VAX2

Column: mmc2.xlsx-StemCell_Genesets_2018-Unnamed_341
Caption: (Figure S6C). Direct, pairwise comparison of gene set enrichment analysis (Schwarzer et al., 2017) (**Table S3**)  Table S3. Gene Sets for Gene Set Enrichment Analysis
Genes (15): ABR, CDKL5, CLCA1, CPNE5, FANCA, GSC2, HOXD1, JADE3, KCNK6, NPAS2, OIP5, RAB24, RALBP1, TTC19, UNG

Column: mmc2.xlsx-StemCell_Genesets_2018-Unnamed_342
Caption: (Figure S6C). Direct, pairwise comparison of gene set enrichment analysis (Schwarzer et al., 2017) (**Table S3**)  Table S3. Gene Sets for Gene Set Enrichment Analysis
Genes (16): ARF3, ARMH4, BCL2L2, COMP, CSF1, GDE1, IMPDH2, KCTD12, NPNT, PABPC1L2A, PHLDB2, RYR3, SFRP5, SMC1A, VPS16, YPEL2

Column: mmc2.xlsx-StemCell_Genesets_2018-Unnamed_343
Caption: (Figure S6C). Direct, pairwise comparison of gene set enrichment analysis (Schwarzer et al., 2017) (**Table S3**)  Table S3. Gene Sets for Gene Set Enrichment Analysis
Genes (15): BATF3, C1GALT1C1, CDH2, COL2A1, DMRT3, GPR68, KCTD19, MTMR11, MTRF1L, NPTX1, PTF1A, RAD54L, RASGRF2, RCC1L, TMED10

Column: mmc2.xlsx-StemCell_Genesets_2018-Unnamed_344
Caption: (Figure S6C). Direct, pairwise comparison of gene set enrichment analysis (Schwarzer et al., 2017) (**Table S3**)  Table S3. Gene Sets for Gene Set Enrichment Analysis
Genes (16): ARRDC3, CD2AP, COL14A1, COX7A1, DCAF11, DIO3, DTWD2, EXT2, HOXC11, KCNJ2, NPAS1, NR2E1, PKP2, POGLUT3, SDHAF3, SPINK6

Column: mmc2.xlsx-StemCell_Genesets_2018-Unnamed_345
Caption: (Figure S6C). Direct, pairwise comparison of gene set enrichment analysis (Schwarzer et al., 2017) (**Table S3**)  Table S3. Gene Sets for Gene Set Enrichment Analysis
Genes (17): ASTN2, CEP68, COL12A1, DYNC2I2, GALNT4, KIF13A, LRRC71, NIBAN2, NPL, NR2F2, PLAC8L1, QKI, RBM3, RNASE1, SLC30A2, SLC35F3, SLC44A1

Column: mmc2.xlsx-StemCell_Genesets_2018-Unnamed_346
Caption: (Figure S6C). Direct, pairwise comparison of gene set enrichment analysis (Schwarzer et al., 2017) (**Table S3**)  Table S3. Gene Sets for Gene Set Enrichment Analysis
Genes (15): ACTR3, CNTN2, FAM8A1, KCNQ3, KIF1B, LIMK2, MYL6, NRN1, OLIG1, PRKACG, STK32B, TMEM87A, TNNI1, WEE1, ZFHX3

Column: mmc2.xlsx-StemCell_Genesets_2018-Unnamed_347
Caption: (Figure S6C). Direct, pairwise comparison of gene set enrichment analysis (Schwarzer et al., 2017) (**Table S3**)  Table S3. Gene Sets for Gene Set Enrichment Analysis
Genes (15): CHRDL2, DLX3, HAP1, KIF6, MAP6, NRP1, PAK2, PI4K2B, PIGZ, PLCB1, RARRES2, SOX21, TBX22, XPO5, ZBTB34

Column: mmc2.xlsx-StemCell_Genesets_2018-Unnamed_348
Caption: (Figure S6C). Direct, pairwise comparison of gene set enrichment analysis (Schwarzer et al., 2017) (**Table S3**)  Table S3. Gene Sets for Gene Set Enrichment Analysis
Genes (15): ANKRD35, ANPEP, ATOH1, CFAP299, CHRD, MCL1, NPR3, NRP2, PLCB4, RER1, RGCC, RPL15, TBX1, XRN2, ZNF274

Column: mmc2.xlsx-StemCell_Genesets_2018-Unnamed_349
Caption: (Figure S6C). Direct, pairwise comparison of gene set enrichment analysis (Schwarzer et al., 2017) (**Table S3**)  Table S3. Gene Sets for Gene Set Enrichment Analysis
Genes (15): ALX1, CAMK2N1, CHN2, CILK1, GATA3, GFPT1, JAK2, KCNF1, KLF4, NEIL3, NTF3, PIK3R1, PLCL1, VSX2, ZBTB37

Column: mmc2.xlsx-StemCell_Genesets_2018-Unnamed_350
Caption: (Figure S6C). Direct, pairwise comparison of gene set enrichment analysis (Schwarzer et al., 2017) (**Table S3**)  Table S3. Gene Sets for Gene Set Enrichment Analysis
Genes (16): ADAM10, CH25H, CLIC6, GRM6, IRX4, KLF5, NBEA, NTN1, PLS1, POPDC1, PSMD7, RALB, RIPK2, SPAG6, SWI5, ZCCHC7

Column: mmc2.xlsx-StemCell_Genesets_2018-Unnamed_351
Caption: (Figure S6C). Direct, pairwise comparison of gene set enrichment analysis (Schwarzer et al., 2017) (**Table S3**)  Table S3. Gene Sets for Gene Set Enrichment Analysis
Genes (16): ADGRA2, AGXT, ATP2A2, CEBPB, CHKB, CLEC14A, GDNF, HOXD11, KLF9, NTRK3, PCK2, PLXNA2, RAB11FIP3, SLC2A4, SLFN5, ZDHHC16

Column: mmc2.xlsx-StemCell_Genesets_2018-Unnamed_352
Caption: (Figure S6C). Direct, pairwise comparison of gene set enrichment analysis (Schwarzer et al., 2017) (**Table S3**)  Table S3. Gene Sets for Gene Set Enrichment Analysis
Genes (16): ANKRD18A, CDX2, CLDND1, ERG, KRT18, NPY5R, OCLN, OVOL2, PNMA2, RPA2, RPLP2, SHISA6, TMED5, TMEM255B, TMEM256, ZFP36L2

Column: mmc2.xlsx-StemCell_Genesets_2018-Unnamed_353
Caption: (Figure S6C). Direct, pairwise comparison of gene set enrichment analysis (Schwarzer et al., 2017) (**Table S3**)  Table S3. Gene Sets for Gene Set Enrichment Analysis
Genes (15): ARID5B, BMP8A, CDK18, CRYBA2, HNRNPA3, KBTBD8, KRT8, MON2, NAV2, OLIG1, PIP5K1B, PODXL, RCSD1, XPNPEP3, ZGPAT

Column: mmc2.xlsx-StemCell_Genesets_2018-Unnamed_354
Caption: (Figure S6C). Direct, pairwise comparison of gene set enrichment analysis (Schwarzer et al., 2017) (**Table S3**)  Table S3. Gene Sets for Gene Set Enrichment Analysis
Genes (15): CDC42EP1, CMTM8, CTNND2, DMD, GALNT2, GATA4, GBX2, KCNK12, LAMA3, OLIG2, POSTN, RTN4RL2, SLC22A4, ZMYND12, ZNF614

Column: mmc2.xlsx-StemCell_Genesets_2018-Unnamed_355
Caption: (Figure S6C). Direct, pairwise comparison of gene set enrichment analysis (Schwarzer et al., 2017) (**Table S3**)  Table S3. Gene Sets for Gene Set Enrichment Analysis
Genes (15): CDC42BPA, CFAP91, DLL4, HOXC6, LANCL3, MSI1, NR4A2, OLIG3, POU4F1, PROK2, SLC18A1, STIL, TDRKH, TRADD, ZNHIT1

Column: mmc2.xlsx-StemCell_Genesets_2018-Unnamed_356
Caption: (Figure S6C). Direct, pairwise comparison of gene set enrichment analysis (Schwarzer et al., 2017) (**Table S3**)  Table S3. Gene Sets for Gene Set Enrichment Analysis
Genes (13): CD276, GIPC2, HEXA, HS6ST2, NCAM1, NPC1, ONECUT1, PLAT, PPARG, REPS2, SPTB, TPT1, ZNHIT2

Column: mmc2.xlsx-StemCell_Genesets_2018-Unnamed_357
Caption: (Figure S6C). Direct, pairwise comparison of gene set enrichment analysis (Schwarzer et al., 2017) (**Table S3**)  Table S3. Gene Sets for Gene Set Enrichment Analysis
Genes (13): CD14, DDX39A, EPHB1, GLO1, KCNMA1, LDLRAP1, NR2C1, ONECUT2, PLA2R1, PPFIA2, SAR1A, SLC6A20, VAX2

Column: mmc2.xlsx-StemCell_Genesets_2018-Unnamed_358
Caption: (Figure S6C). Direct, pairwise comparison of gene set enrichment analysis (Schwarzer et al., 2017) (**Table S3**)  Table S3. Gene Sets for Gene Set Enrichment Analysis
Genes (15): ADCY8, ADIPOR2, CCR9, CD99, DMRT3, HOOK2, LFNG, ONECUT3, PPP1CC, PPP1R13B, REPS2, RIBC2, SYTL2, TCFL5, WNT1

Column: mmc2.xlsx-StemCell_Genesets_2018-Unnamed_359
Caption: (Figure S6C). Direct, pairwise comparison of gene set enrichment analysis (Schwarzer et al., 2017) (**Table S3**)  Table S3. Gene Sets for Gene Set Enrichment Analysis
Genes (14): ADIPOR1, C1orf115, C1orf54, CASP4, CCNO, CHRD, DACH1, DRC9, KDM3B, LGALS3, OSR1, PEAR1, PPP1R9A, RPL34

Column: mmc2.xlsx-StemCell_Genesets_2018-Unnamed_360
Caption: (Figure S6C). Direct, pairwise comparison of gene set enrichment analysis (Schwarzer et al., 2017) (**Table S3**)  Table S3. Gene Sets for Gene Set Enrichment Analysis
Genes (15): B4GALNT1, CCND1, ILDR2, LGR4, MSX1, NASP, OSR2, PPIA, PPP2R2C, PRAME, PSMG1, SFXN5, SUSD4, SYNJ2BP, ZNF646

Column: mmc2.xlsx-StemCell_Genesets_2018-Unnamed_361
Caption: (Figure S6C). Direct, pairwise comparison of gene set enrichment analysis (Schwarzer et al., 2017) (**Table S3**)  Table S3. Gene Sets for Gene Set Enrichment Analysis
Genes (15): CCDC40, CHMP4C, DSCAML1, DUS1L, FZD5, ICAM5, IGF2BP3, LHFPL2, MLLT3, OTP, PODN, PPP4R4, PRDM12, PTTG2, TARDBP

Column: mmc2.xlsx-StemCell_Genesets_2018-Unnamed_362
Caption: (Figure S6C). Direct, pairwise comparison of gene set enrichment analysis (Schwarzer et al., 2017) (**Table S3**)  Table S3. Gene Sets for Gene Set Enrichment Analysis
Genes (15): ANKRD20A1, CCDC136, CDH23, DIDO1, EPHA2, HOXC9, LIN7B, LST1, OPRK1, OTX1, PRKAA2, TIE1, UBAP2, UBE2E2, ZNF483

Column: mmc2.xlsx-StemCell_Genesets_2018-Unnamed_363
Caption: (Figure S6C). Direct, pairwise comparison of gene set enrichment analysis (Schwarzer et al., 2017) (**Table S3**)  Table S3. Gene Sets for Gene Set Enrichment Analysis
Genes (14): CASKIN1, CGB8, CSK, LITAF, LMO1, MIS18A, OVOL1, PRKCH, RGS9BP, S1PR2, SLC44A2, TBR1, UHRF1, ZMAT5

Column: mmc2.xlsx-StemCell_Genesets_2018-Unnamed_364
Caption: (Figure S6C). Direct, pairwise comparison of gene set enrichment analysis (Schwarzer et al., 2017) (**Table S3**)  Table S3. Gene Sets for Gene Set Enrichment Analysis
Genes (13): C1D, CARD10, CASP1, DCAF13, HEY1, IRS2, LMO2, MTMR4, PALM, PANK4, SOX7, TRIM9, UBE2K

Column: mmc2.xlsx-StemCell_Genesets_2018-Unnamed_365
Caption: (Figure S6C). Direct, pairwise comparison of gene set enrichment analysis (Schwarzer et al., 2017) (**Table S3**)  Table S3. Gene Sets for Gene Set Enrichment Analysis
Genes (11): DNM1, DUSP4, FGF3, FTMT, FURIN, NR4A1, PAQR9, PIGP, PROK2, PTAR1, SLC1A2

Column: mmc2.xlsx-StemCell_Genesets_2018-Unnamed_366
Caption: (Figure S6C). Direct, pairwise comparison of gene set enrichment analysis (Schwarzer et al., 2017) (**Table S3**)  Table S3. Gene Sets for Gene Set Enrichment Analysis
Genes (13): ATG12, CAMK2N1, CBARP, CLSTN1, CPM, GPC3, LGALS3, PAX1, PROM1, TCEAL1, TULP1, WASL, ZBTB7A

Column: mmc2.xlsx-StemCell_Genesets_2018-Unnamed_367
Caption: (Figure S6C). Direct, pairwise comparison of gene set enrichment analysis (Schwarzer et al., 2017) (**Table S3**)  Table S3. Gene Sets for Gene Set Enrichment Analysis
Genes (11): ADCY9, BTG2, CADM4, CCNJ, FAM168B, IDI1, KCNK2, PAX2, PGR, RPS27, SELPLG

Column: mmc2.xlsx-StemCell_Genesets_2018-Unnamed_368
Caption: (Figure S6C). Direct, pairwise comparison of gene set enrichment analysis (Schwarzer et al., 2017) (**Table S3**)  Table S3. Gene Sets for Gene Set Enrichment Analysis
Genes (12): AFF2, CACNB3, GIP, MANEAL, MPZ, PAX3, PDE4DIP, PTGS2, TEAD2, TGFBI, USP37, WNT3A

Column: mmc2.xlsx-StemCell_Genesets_2018-Unnamed_369
Caption: (Figure S6C). Direct, pairwise comparison of gene set enrichment analysis (Schwarzer et al., 2017) (**Table S3**)  Table S3. Gene Sets for Gene Set Enrichment Analysis
Genes (13): CACNA1E, CACNA1G, CLIP3, EOMES, FAM162A, FBXO39, NUP43, PAX5, PIGV, PTPN3, SH3BGRL2, TGFBR1, TMEM185B

Column: mmc2.xlsx-StemCell_Genesets_2018-Unnamed_370
Caption: (Figure S6C). Direct, pairwise comparison of gene set enrichment analysis (Schwarzer et al., 2017) (**Table S3**)  Table S3. Gene Sets for Gene Set Enrichment Analysis
Genes (12): CABP1, CENPF, GSDMA, IRX1, KDM4C, LONRF3, NELL1, ONECUT1, PAX6, PTPRB, SAR1A, SLC16A10

Column: mmc2.xlsx-StemCell_Genesets_2018-Unnamed_371
Caption: (Figure S6C). Direct, pairwise comparison of gene set enrichment analysis (Schwarzer et al., 2017) (**Table S3**)  Table S3. Gene Sets for Gene Set Enrichment Analysis
Genes (12): BIK, C1QL2, DLEC1, DMC1, ELAVL1, GADD45G, MIGA1, PAX7, PRKD1, PTPRD, SIM2, SLIT2

Column: mmc2.xlsx-StemCell_Genesets_2018-Unnamed_372
Caption: (Figure S6C). Direct, pairwise comparison of gene set enrichment analysis (Schwarzer et al., 2017) (**Table S3**)  Table S3. Gene Sets for Gene Set Enrichment Analysis
Genes (11): APLP1, ATOH1, BNC1, CXADR, NEK2, NPY5R, PAX8, QRFPR, RPRML, RUNX2, TGM2

Column: mmc2.xlsx-StemCell_Genesets_2018-Unnamed_373
Caption: (Figure S6C). Direct, pairwise comparison of gene set enrichment analysis (Schwarzer et al., 2017) (**Table S3**)  Table S3. Gene Sets for Gene Set Enrichment Analysis
Genes (11): ABHD15, BMP1, DSCAML1, GH1, ITGB5, MAPRE3, PARM1, PAX9, PRDM12, RAB31, RPL7A

Column: mmc2.xlsx-StemCell_Genesets_2018-Unnamed_374
Caption: (Figure S6C). Direct, pairwise comparison of gene set enrichment analysis (Schwarzer et al., 2017) (**Table S3**)  Table S3. Gene Sets for Gene Set Enrichment Analysis
Genes (10): BIK, CHODL, GRIK1, KICS2, MRAS, PCDH1, PRDM13, RAVER2, RPN1, SEC63

Column: mmc2.xlsx-StemCell_Genesets_2018-Unnamed_375
Caption: (Figure S6C). Direct, pairwise comparison of gene set enrichment analysis (Schwarzer et al., 2017) (**Table S3**)  Table S3. Gene Sets for Gene Set Enrichment Analysis
Genes (10): CRIM1, DHH, EXT2, HOXB13, KCNJ9, PAX7, PCDH10, PRUNE1, RBM11, SLC37A3

Column: mmc2.xlsx-StemCell_Genesets_2018-Unnamed_376
Caption: (Figure S6C). Direct, pairwise comparison of gene set enrichment analysis (Schwarzer et al., 2017) (**Table S3**)  Table S3. Gene Sets for Gene Set Enrichment Analysis
Genes (12): BARX1, CD8A, COL19A1, GAB1, HES2, ITIH5, LRRC8C, PCDH18, PYGM, RBM14, SMC4, ZNF611

Column: mmc2.xlsx-StemCell_Genesets_2018-Unnamed_377
Caption: (Figure S6C). Direct, pairwise comparison of gene set enrichment analysis (Schwarzer et al., 2017) (**Table S3**)  Table S3. Gene Sets for Gene Set Enrichment Analysis
Genes (11): BACE1, BARHL1, H2AC15, IMPDH1, INPP5K, PCDH7, RBM24, TCEA3, TPPP3, VKORC1, WEE1

Column: mmc2.xlsx-StemCell_Genesets_2018-Unnamed_378
Caption: (Figure S6C). Direct, pairwise comparison of gene set enrichment analysis (Schwarzer et al., 2017) (**Table S3**)  Table S3. Gene Sets for Gene Set Enrichment Analysis
Genes (12): ADGRB2, DDR1, GABRA4, GPD1L, IRX5, LZTFL1, MDC1, PCDH8, PTPRT, RBP7, RETREG1, TIAL1

Column: mmc2.xlsx-StemCell_Genesets_2018-Unnamed_379
Caption: (Figure S6C). Direct, pairwise comparison of gene set enrichment analysis (Schwarzer et al., 2017) (**Table S3**)  Table S3. Gene Sets for Gene Set Enrichment Analysis
Genes (12): ARHGAP17, BAHCC1, BNC1, CLDN6, HTR1A, NFIA, PCDHGA10, PDE8B, RBPMS, RPS13, SENP2, STK10

Column: mmc2.xlsx-StemCell_Genesets_2018-Unnamed_380
Caption: (Figure S6C). Direct, pairwise comparison of gene set enrichment analysis (Schwarzer et al., 2017) (**Table S3**)  Table S3. Gene Sets for Gene Set Enrichment Analysis
Genes (12): B4GALNT2, CAMK2N1, CD44, HSBP1, IGFBP3, PCDHGA11, RBPMS2, RPS6KA3, SOX10, SPTBN4, UBA7, ZNF787

Column: mmc2.xlsx-StemCell_Genesets_2018-Unnamed_381
Caption: (Figure S6C). Direct, pairwise comparison of gene set enrichment analysis (Schwarzer et al., 2017) (**Table S3**)  Table S3. Gene Sets for Gene Set Enrichment Analysis
Genes (12): AIF1L, ARL4C, AVPR1B, FGF9, FUT4, HNRNPK, HTR7, MGAT2, NAP1L3, PCDHGA12, RCAN3, SSTR2

Column: mmc2.xlsx-StemCell_Genesets_2018-Unnamed_382
Caption: (Figure S6C). Direct, pairwise comparison of gene set enrichment analysis (Schwarzer et al., 2017) (**Table S3**)  Table S3. Gene Sets for Gene Set Enrichment Analysis
Genes (11): AVP, DEPP1, EZH2, GNA14, LAYN, LRRTM1, PCDHGA3, REEP1, SCN4A, SLC27A2, SLFN11

Column: mmc2.xlsx-StemCell_Genesets_2018-Unnamed_383
Caption: (Figure S6C). Direct, pairwise comparison of gene set enrichment analysis (Schwarzer et al., 2017) (**Table S3**)  Table S3. Gene Sets for Gene Set Enrichment Analysis
Genes (11): ANKFY1, ATXN1, DLX4, FOXE1, H3C2, OSGIN2, PAPSS2, PCDHGA5, PPP3CB, RBP4, RELN

Column: mmc2.xlsx-StemCell_Genesets_2018-Unnamed_384
Caption: (Figure S6C). Direct, pairwise comparison of gene set enrichment analysis (Schwarzer et al., 2017) (**Table S3**)  Table S3. Gene Sets for Gene Set Enrichment Analysis
Genes (11): ASB8, CYP26C1, MAB21L2, MEST, MTM1, PCDHGA8, RIMKLB, RTN3, RTN4RL1, SRXN1, ZNF839

Column: mmc2.xlsx-StemCell_Genesets_2018-Unnamed_385
Caption: (Figure S6C). Direct, pairwise comparison of gene set enrichment analysis (Schwarzer et al., 2017) (**Table S3**)  Table S3. Gene Sets for Gene Set Enrichment Analysis
Genes (12): ARX, FLI1, HLX, IGSF21, NFIB, NLRP8, PCDHGA9, PRR18, PTP4A2, RNF128, RPS4X, WNK4

Column: mmc2.xlsx-StemCell_Genesets_2018-Unnamed_386
Caption: (Figure S6C). Direct, pairwise comparison of gene set enrichment analysis (Schwarzer et al., 2017) (**Table S3**)  Table S3. Gene Sets for Gene Set Enrichment Analysis
Genes (11): ACOX2, ARID3C, COXFA4L2, FZD10, HNRNPM, PCDHGB1, PLXNA2, PSMF1, RNF144B, RPS29, UTP3

Column: mmc2.xlsx-StemCell_Genesets_2018-Unnamed_387
Caption: (Figure S6C). Direct, pairwise comparison of gene set enrichment analysis (Schwarzer et al., 2017) (**Table S3**)  Table S3. Gene Sets for Gene Set Enrichment Analysis
Genes (12): ADH7, ARHGEF40, ARL9, CDC40, FAM89A, PCDHGB2, PM20D2, PTBP2, PYCARD, RNF157, SACK1D, WNT10A

Column: mmc2.xlsx-StemCell_Genesets_2018-Unnamed_388
Caption: (Figure S6C). Direct, pairwise comparison of gene set enrichment analysis (Schwarzer et al., 2017) (**Table S3**)  Table S3. Gene Sets for Gene Set Enrichment Analysis
Genes (12): ANKRD34A, BACE2, BMP3, DLX1, GATA3, HES1, KAZALD1, MAN2A1, METRNL, PCDHGB5, RNF180, THOC2

Column: mmc2.xlsx-StemCell_Genesets_2018-Unnamed_389
Caption: (Figure S6C). Direct, pairwise comparison of gene set enrichment analysis (Schwarzer et al., 2017) (**Table S3**)  Table S3. Gene Sets for Gene Set Enrichment Analysis
Genes (11): AMER1, DLL4, HNMT, ITPKA, MCUB, MYOD1, PCDHGB6, PLS3, RPA4, SPON1, VAMP7

Column: mmc2.xlsx-StemCell_Genesets_2018-Unnamed_390
Caption: (Figure S6C). Direct, pairwise comparison of gene set enrichment analysis (Schwarzer et al., 2017) (**Table S3**)  Table S3. Gene Sets for Gene Set Enrichment Analysis
Genes (10): ALDH1A3, CBLN1, DNMT3A, DUSP6, HSD17B4, MCOLN3, NELFE, PCDHGB7, RPS6KA6, TMEM132E

Column: mmc2.xlsx-StemCell_Genesets_2018-Unnamed_391
Caption: (Figure S6C). Direct, pairwise comparison of gene set enrichment analysis (Schwarzer et al., 2017) (**Table S3**)  Table S3. Gene Sets for Gene Set Enrichment Analysis
Genes (10): ADAP2, AIF1L, ATF7IP2, BUB3, CAMK2B, DUSP4, OGFRL1, RERE, RRAGD, ZBTB34

Column: mmc2.xlsx-StemCell_Genesets_2018-Unnamed_392
Caption: (Figure S6C). Direct, pairwise comparison of gene set enrichment analysis (Schwarzer et al., 2017) (**Table S3**)  Table S3. Gene Sets for Gene Set Enrichment Analysis
Genes (11): BACE2, CYP2E1, DGKI, FAM163A, GABRA2, HBA2, PCDHGC3, POP4, RAI2, RTN1, STOM

Column: mmc2.xlsx-StemCell_Genesets_2018-Unnamed_393
Caption: (Figure S6C). Direct, pairwise comparison of gene set enrichment analysis (Schwarzer et al., 2017) (**Table S3**)  Table S3. Gene Sets for Gene Set Enrichment Analysis
Genes (12): APOL3, ETS1, GSC, INTS6, LOXL2, NEFL, PCDHGC4, RBM39, REPS2, RUNX1T1, SYT12, TLK1

Column: mmc2.xlsx-StemCell_Genesets_2018-Unnamed_394
Caption: (Figure S6C). Direct, pairwise comparison of gene set enrichment analysis (Schwarzer et al., 2017) (**Table S3**)  Table S3. Gene Sets for Gene Set Enrichment Analysis
Genes (13): ALKBH5, BBS4, CRHR1, CSMD1, EPHA10, HEG1, LRIG3, LRP8, MORC3, PCDHGC5, SAMD5, SLC9A3, TLE5

Column: mmc2.xlsx-StemCell_Genesets_2018-Unnamed_395
Caption: (Figure S6C). Direct, pairwise comparison of gene set enrichment analysis (Schwarzer et al., 2017) (**Table S3**)  Table S3. Gene Sets for Gene Set Enrichment Analysis
Genes (13): ADORA1, ANKRD20A1, C6orf120, ECH1, GRB10, IGFBP5, ITGB4, LRP11, MSC, PDGFRA, SATB1, TREX2, USH1G

Column: mmc2.xlsx-StemCell_Genesets_2018-Unnamed_396
Caption: (Figure S6C). Direct, pairwise comparison of gene set enrichment analysis (Schwarzer et al., 2017) (**Table S3**)  Table S3. Gene Sets for Gene Set Enrichment Analysis
Genes (12): ADM, CARMIL1, ENTREP1, MED6, NBPF3, NFIX, PDE4DIP, PFDN4, SCML2, WDR36, ZFHX3, ZMYND15

Column: mmc2.xlsx-StemCell_Genesets_2018-Unnamed_397
Caption: (Figure S6C). Direct, pairwise comparison of gene set enrichment analysis (Schwarzer et al., 2017) (**Table S3**)  Table S3. Gene Sets for Gene Set Enrichment Analysis
Genes (12): ACTN1, APCDD1L, CDK14, EBF1, IGIP, LHX8, LILRB3, LRRK1, NKX2-3, SCN8A, ZNF143, ZNF404

Column: mmc2.xlsx-StemCell_Genesets_2018-Unnamed_398
Caption: (Figure S6C). Direct, pairwise comparison of gene set enrichment analysis (Schwarzer et al., 2017) (**Table S3**)  Table S3. Gene Sets for Gene Set Enrichment Analysis
Genes (13): ASIC4, ELOVL2, GRB14, LSR, OPRD1, PAQR3, PHLDA2, PRAC1, PRKAG2, SCN9A, SIX6, TRNP1, ZDHHC13

Column: mmc2.xlsx-StemCell_Genesets_2018-Unnamed_399
Caption: (Figure S6C). Direct, pairwise comparison of gene set enrichment analysis (Schwarzer et al., 2017) (**Table S3**)  Table S3. Gene Sets for Gene Set Enrichment Analysis
Genes (12): ABR, CREB1, GRK5, ITPKA, LTBP1, NKX6-2, PHOX2B, POLE, SDC2, TFCP2, ZIC1, ZNF326

Column: mmc2.xlsx-StemCell_Genesets_2018-Unnamed_400
Caption: (Figure S6C). Direct, pairwise comparison of gene set enrichment analysis (Schwarzer et al., 2017) (**Table S3**)  Table S3. Gene Sets for Gene Set Enrichment Analysis
Genes (11): GBP2, H4C13, HOXC8, IRF6, LTBP3, MAFB, NKX3-2, PHPT1, SEL1L3, SLC30A2, TAB2

Column: mmc2.xlsx-StemCell_Genesets_2018-Unnamed_401
Caption: (Figure S6C). Direct, pairwise comparison of gene set enrichment analysis (Schwarzer et al., 2017) (**Table S3**)  Table S3. Gene Sets for Gene Set Enrichment Analysis
Genes (11): IHH, KCNK13, KLHL12, LYN, NUDCD1, OTOP2, PITX1, SEMA3D, TMEM151A, VGLL4, ZDHHC3

Column: mmc2.xlsx-StemCell_Genesets_2018-Unnamed_402
Caption: (Figure S6C). Direct, pairwise comparison of gene set enrichment analysis (Schwarzer et al., 2017) (**Table S3**)  Table S3. Gene Sets for Gene Set Enrichment Analysis
Genes (11): CHAD, COL3A1, GPR88, HLA-B, LYSMD2, NT5E, PITX2, POT1, SEMA6D, SUGP2, WNT11

Column: mmc2.xlsx-StemCell_Genesets_2018-Unnamed_403
Caption: (Figure S6C). Direct, pairwise comparison of gene set enrichment analysis (Schwarzer et al., 2017) (**Table S3**)  Table S3. Gene Sets for Gene Set Enrichment Analysis
Genes (11): EIF4G2, ENPP5, GLB1L2, KIRREL3, LYZL4, NT5DC2, PITX3, RPL37A, SLC6A11, TBC1D19, TNFRSF11A

Column: mmc2.xlsx-StemCell_Genesets_2018-Unnamed_404
Caption: (Figure S6C). Direct, pairwise comparison of gene set enrichment analysis (Schwarzer et al., 2017) (**Table S3**)  Table S3. Gene Sets for Gene Set Enrichment Analysis
Genes (12): ATP2B4, BHLHE22, CD300LG, KCNC2, KLHL25, MAF, MXRA7, PKP1, SERTAD2, SHOX2, SPON1, WDR33

Column: mmc2.xlsx-StemCell_Genesets_2018-Unnamed_405
Caption: (Figure S6C). Direct, pairwise comparison of gene set enrichment analysis (Schwarzer et al., 2017) (**Table S3**)  Table S3. Gene Sets for Gene Set Enrichment Analysis
Genes (12): CRLF1, DOK6, DRC3, FAM110C, FSTL1, MAN1C1, PKP1, PLXNC1, SFMBT1, SIAH3, SYNC, YWHAZ

Column: mmc2.xlsx-StemCell_Genesets_2018-Unnamed_406
Caption: (Figure S6C). Direct, pairwise comparison of gene set enrichment analysis (Schwarzer et al., 2017) (**Table S3**)  Table S3. Gene Sets for Gene Set Enrichment Analysis
Genes (10): BHLHE22, CHODL, DDAH1, MAPK13, NIN, PODXL, PRNP, SFMBT2, SLC9A3, SPINT1

Column: mmc2.xlsx-StemCell_Genesets_2018-Unnamed_407
Caption: (Figure S6C). Direct, pairwise comparison of gene set enrichment analysis (Schwarzer et al., 2017) (**Table S3**)  Table S3. Gene Sets for Gene Set Enrichment Analysis
Genes (11): ARHGAP20, BCL10, CDK16, CDKN1C, DGKB, FOXG1, ITGA1, MAPRE3, POU3F2, RBM12, WNT1

Column: mmc2.xlsx-StemCell_Genesets_2018-Unnamed_408
Caption: (Figure S6C). Direct, pairwise comparison of gene set enrichment analysis (Schwarzer et al., 2017) (**Table S3**)  Table S3. Gene Sets for Gene Set Enrichment Analysis
Genes (12): ALOX15, DSG2, ELAVL3, KIF4A, LIMA1, MARK1, PABPC1L, PGM5, POU3F3, SGMS2, SH3GL2, SORCS2

Column: mmc2.xlsx-StemCell_Genesets_2018-Unnamed_409
Caption: (Figure S6C). Direct, pairwise comparison of gene set enrichment analysis (Schwarzer et al., 2017) (**Table S3**)  Table S3. Gene Sets for Gene Set Enrichment Analysis
Genes (12): ADGRL1, ARHGAP12, COL4A1, COMP, DZIP3, FOXD4L3, FRMD3, MARVELD1, POU3F4, RPRML, SH3BGRL2, SMAD6

Column: mmc2.xlsx-StemCell_Genesets_2018-Unnamed_410
Caption: (Figure S6C). Direct, pairwise comparison of gene set enrichment analysis (Schwarzer et al., 2017) (**Table S3**)  Table S3. Gene Sets for Gene Set Enrichment Analysis
Genes (12): DCUN1D3, FEZF2, HDGFL3, MATN3, MTPN, NUDT21, PARM1, POU4F1, RIPK3, SH3GL2, SLC11A1, ULBP1

Column: mmc2.xlsx-StemCell_Genesets_2018-Unnamed_411
Caption: (Figure S6C). Direct, pairwise comparison of gene set enrichment analysis (Schwarzer et al., 2017) (**Table S3**)  Table S3. Gene Sets for Gene Set Enrichment Analysis
Genes (10): BTBD10, CD38, MCTP1, MYO5B, NIPSNAP2, OPRM1, PILRB, POU4F2, SHE, SLC30A2

Column: mmc2.xlsx-StemCell_Genesets_2018-Unnamed_412
Caption: (Figure S6C). Direct, pairwise comparison of gene set enrichment analysis (Schwarzer et al., 2017) (**Table S3**)  Table S3. Gene Sets for Gene Set Enrichment Analysis
Genes (12): ACVR1B, GATA2, GRHL3, MDFI, POU4F3, PRP4K, SHISA3, SLC9A2, SOX1, TOP1MT, UCN, ZFAND2A

Column: mmc2.xlsx-StemCell_Genesets_2018-Unnamed_413
Caption: (Figure S6C). Direct, pairwise comparison of gene set enrichment analysis (Schwarzer et al., 2017) (**Table S3**)  Table S3. Gene Sets for Gene Set Enrichment Analysis
Genes (11): ATP6AP1, COL9A2, GRAMD2B, LAMP2, MDK, MESP1, MID1, NEUROD1, PANX2, PPM1L, SLAIN1

Column: mmc2.xlsx-StemCell_Genesets_2018-Unnamed_414
Caption: (Figure S6C). Direct, pairwise comparison of gene set enrichment analysis (Schwarzer et al., 2017) (**Table S3**)  Table S3. Gene Sets for Gene Set Enrichment Analysis
Genes (12): ADAMTS18, AGRN, BTAF1, CAD, COL4A5, F7, LIMK1, MECOM, PPP1R14C, RAB6C, RYR3, SLC16A14

Column: mmc2.xlsx-StemCell_Genesets_2018-Unnamed_415
Caption: (Figure S6C). Direct, pairwise comparison of gene set enrichment analysis (Schwarzer et al., 2017) (**Table S3**)  Table S3. Gene Sets for Gene Set Enrichment Analysis
Genes (12): ARFIP2, CAMK2N1, KCNK4, LIMCH1, LUM, MEIS1, OTOP2, PACSIN3, PGRMC2, PRDM16, SLC16A6, SLC9A2

Column: mmc2.xlsx-StemCell_Genesets_2018-Unnamed_416
Caption: (Figure S6C). Direct, pairwise comparison of gene set enrichment analysis (Schwarzer et al., 2017) (**Table S3**)  Table S3. Gene Sets for Gene Set Enrichment Analysis
Genes (11): CAAP1, CLEC14A, HOXB7, METRNL, MYCT1, POU3F1, PRDM8, RPL19, SLC16A9, SLC35D3, WNT4

Column: mmc2.xlsx-StemCell_Genesets_2018-Unnamed_417
Caption: (Figure S6C). Direct, pairwise comparison of gene set enrichment analysis (Schwarzer et al., 2017) (**Table S3**)  Table S3. Gene Sets for Gene Set Enrichment Analysis
Genes (11): CXCL14, ETV3, FAM217B, FBXL8, HHAT, METTL1, NFYA, POU3F2, PRKAG2, RBPMS2, SLC6A17
